Paper: PMC5589990
Source: Rummagene, which extracts columns of genes from supplementary tables. Genes are given as human symbols even where the study used another organism, and not in the table's order.

Column: bjc2017240x1.docx-5-Supplementary_Table_6_Exonic_rare_maximum_population_frequency_0_01_variants_within_the_21_1_Mb_linkage_peak_of_family_68_chr1_210_940_342-232_031_815
Caption: Click here for additional data file
Genes (6): OBSCN, RAB4A, MIA3, USH2A, TLR5, AGT
